Paper: PMC11757666
Source: Rummagene, which extracts columns of genes from supplementary tables. Genes are given as human symbols even where the study used another organism, and not in the table's order.

Column: MGG3-13-e70052.nxml-TABLE_1-Gene
Genes (8): AAAS, ABCD1, LIPA, MC2R, MRAP, NNT, NR0B1, SGPL1

Column: MGG3-13-e70052-s001.xlsx-Sheet1-GENE
Genes (9): AAAS, ABCD1, CDKN1C, LIPA, MC2R, MRAP, NNT, NR0B1, SGPL1
